Gene lists read by software from the paper's tables and supplementary files (Rummagene). Names were converted to human gene symbols, whatever the organism studied; row order is not kept.

Genes (15): MSH6 CDKN2A ATM PALB2 TP53 BRCA2 RAD51C FH MSH3 HOXB13 BRCA1 CHEK2 NBN SDHA NTHL1
Column: ct9-12-e00414-s001.docx-0-PGM; ct9-12-e00414-s001.docx-3-Gene
Caption: SUPPLEMENTARY MATERIAL

Paper: PMC8500569
